Paper: PMC5226879
Gene lists read by software from the paper's tables and supplementary files (Rummagene). Names were converted to human gene symbols, whatever the organism studied; row order is not kept.

Column: v1.xml-Table_3-Gene_Region
Genes (47): ADAM29, ANKLE1, AP4B1, ARHGEF5, CASP8, CCDC88C, CCND1, CDCA7, CDKN2B, CDYL2, CHST9, CYYR1, DLX2, EBF1, ELL, EMID1, ESR1, FGF3, FGFR2, FOXQ1, FTO, GDI2, HNF4G, ITPR1, KCNN4, LGR6, LSP1, MAP3K1, MDM4, MLLT10, MRPS30, MRTFA, PAX9, PDE4D, PEX14, RAD51B, RANBP9, SLC4A7, STXBP4, TCF7L2, TERT, TET2, TGFBR2, TNP1, TOX3, ZMIZ1, ZNF365

Column: v1.xml-Table_4-Gene
Genes (46): ADAM29, ANKLE1, AP4B1, ARHGEF5, CASP8, CCDC88C, CCND1, CDCA7, CDKN2B, CDYL2, CHST9, DLX2, EBF1, ELL, EMID1, ESR1, FGF3, FGFR2, FOXQ1, FTO, GDI2, HNF4G, ITPR1, KCNN4, LGR6, LSP1, MAP3K1, MDM4, MLLT10, MRPS30, MRTFA, PAX9, PDE4D, PEX14, RAD51B, RANBP9, SLC4A7, STXBP4, TCF7L2, TERT, TET2, TGFBR2, TNP1, TOX3, ZMIZ1, ZNF365
